Paper: PMC9344228
Gene lists read by software from the paper's tables and supplementary files (Rummagene). Names were converted to human gene symbols, whatever the organism studied; row order is not kept.

Column: 12985_2022_1853_MOESM12_ESM.xlsx-Serotype_I_C_vs_EA-Gene
Caption: (between the C and the EA stages) (Fig. 4A), interacting the blue module with **12**  Additional file 12. Table S6. Differentially expressed fold of genes in individual serotype for three comparison groups. (C, Convalescent stage; EA, Early Acute stage; LA, Late Acute stage)
Genes (158): ABCA1, ABLIM1, ACSL1, ADAR, ADM, AIM2, APOBEC3B, APOL6, AQP9, ATF3, B4GALT5, BCL11B, C1QA, C1QB, C3AR1, CACNA2D3, CASP5, CCL2, CCL8, CCR1, CCR7, CD1C, CD38, CD3D, CD44, CD79B, CDKN1A, CDKN1C, CTSL, CXCL10, CXCL11, CXCL8, CXCR2, DEFB1, DYNLT1, DYSF, EEF2, EIF2AK2, EIF2S3, EIF3E, EIF3F, EIF4B, ENPP2, FAS, FCGR3B, FCMR, FFAR2, FPR2, GBP1, GCH1, GMPR, GPR183, GRN, GZMB, GZMK, H1-0, H1-2, H2AC6, H2AZ2, H2BC21, H2BC5, H2BC9, HERC5, HESX1, HPSE, HSPA6, HSPB1, IDO1, IFI16, IFI27, IFI44, IFI44L, IFI6, IFIH1, IFIT1, IFIT3, IFIT5, IFITM1, IFITM2, IFITM3, IGF2BP3, IL15, IL1RN, IL7R, IRF7, ISG15, ISG20, ITM2A, JUP, KCNJ15, KLRB1, LAMP3, LAP3, LDHB, LEF1, LGALS3BP, LILRA3, LILRB2, LILRB4, LTB, LUC7L3, LY6E, MICB, MS4A1, MS4A4A, MT1H, MT1X, MT2A, MTHFD2, MX1, MX2, MXD1, MYOF, NAMPT, NAP1L1, NELL2, NFE2, NFIL3, NMI, OAS1, OAS2, OAS3, OASL, P2RY13, PABPC3, PILRA, PLSCR1, PRKACB, RBM3, RIGI, RNASE2, RPL10A, RPL15, RPLP0, RPS5, RPS6, RTN1, RTP4, SCO2, SERPING1, SH2D1A, SIGLEC1, SLC31A2, STAT1, TCL1A, TCN2, TFEC, TLR7, TNFAIP6, TNFSF10, TRIM21, TRIM38, UBE2L6, USP18, VAMP5, WARS1, XAF1, ZNF91
